Paper: PMC7212920
Gene lists read by software from the paper's tables and supplementary files (Rummagene). Names were converted to human gene symbols, whatever the organism studied; row order is not kept.

Column: vdaa002_suppl_supplementary_file_1.xlsx-IDHwt_GBM-Unnamed_14
Caption: 16 083 HyperMale DMPs and 426 HyperFemale DMPs were found in the IDHmut-non-codel subtype (**Supplementary File 1**)  Click here for additional data file
Genes (191): CPNE6, EXOC6, MEGF11, ARID1B, RAI14, PTPRN2, DACH1, HNRNPD, CENPT, HMGA1, RHBDL3, TFR2, MED13L, ETF1, KCNK6, WNT5A, PRDM4, ADAMTS10, KDM4B, CHRNB2, TNXB, PPHLN1, NCK2, RAB40C, CAMK2N1, FGF14, KIF4B, CDKAL1, MARCHF3, LRRC32, PRDM16, STOML3, GPN1, STK24, GRIN1, PSRC1, RFTN1, CILP2, GPX1, TSPAN10, TCERG1L, RMND5A, TAOK3, STAB1, GRB2, C12orf42, MPZL3, ATF1, CA10, CAPN15, INPP5A, SIAH2, OBI1, SCNN1G, SLC8A3, C7, KCNJ14, CDK6, SDK1, SCG5, CSNK1D, ENTREP2, WASF3, NAB1, WASF1, LDLRAP1, APCDD1L, CALCR, SERGEF, PGLYRP2, TNFRSF4, ABTB2, GHSR, TCEA2, PRKG1, STMN2, SNRNP200, CREB3L3, RUSC1, TUBAL3, KAT7, ZNF396, ARHGAP26, SPATA13, ARRB2, BAIAP3, HECW1, SUSD4, NOL11, PDSS1, ELOVL4, KCNK17, CA5A, PARVG, TPO, ZDHHC5, COL25A1, HTT, FUT4, PLTP, MAD1L1, ANKRD34C, TMEM131, POLDIP3, NPDC1, ASXL2, RABEP1, ALG11, SHH, THAP12, ZBTB1, ALDH3A2, TIMM8B, PKD2L1, MAPK8IP3, YARS2, H4C7, ZBTB20, RPS6KA2, SCNN1B, ZNF746, SHLD2, FOXN3, NEURL1B, DCLK2, CHTF8, LRIF1, DRD1, DDX25, DDX55, EPB41L5, PIWIL1, DAAM2, CHD5, TNRC18, FLI1, CKAP2, RAD21, CD22, CCT7, TRAF3, TMEM243, RABGAP1L, MGST2, TNRC6C, KCND2, CLDN10, SLC6A18, UBAP2, SRPK2, POMC, CCNYL1, TTC3, PLEC, AGGF1, OLFM2, ZNF124, RARB, SMOC2, FARP1, ANKRD11, TFDP1, DOK6, MT1G, ZC3H14, ZFAT, RASGEF1B, TLE1, BIK, RC3H2, ATAD5, ZNF607, TEAD3, RERE, POU3F2, KCNJ12, TERT, MAP3K6, SFTPA1, CRYGD, ZMIZ1, PTK2, MFF, RASA3, IQGAP2, MAMSTR, KCNT1, MUSTN1, TINAGL1, GAK, EPB41

Column: vdaa002_suppl_supplementary_file_1.xlsx-IDHwt_non-GBM-Unnamed_14
Caption: 16 083 HyperMale DMPs and 426 HyperFemale DMPs were found in the IDHmut-non-codel subtype (**Supplementary File 1**)  Click here for additional data file
Genes (310): OCM, NKAIN4, OR8B8, CAMK2B, KCNH2, ST8SIA3, CDON, ETF1, ARID1B, CALML3, ALK, PRDM16, HOXD1, FGF18, POU3F2, TTC9, CAMKK1, BTBD9, ENTPD3, CERKL, NAB1, CCT7, RTKN, CAVIN2, RFX3, FABP6, NKAPL, CABP7, CAP2, MET, KLK15, INTS15, COL25A1, EBF3, CRYBB3, MPIG6B, RPH3AL, ATAD5, NIPAL3, MACROD1, AP2A1, RADIL, HIP1R, SHLD2, TIMM8B, TMEM131, CARD11, ARSB, CHTF8, FOXI3, TFDP1, YWHAQ, NDUFS6, MAPK8IP3, HYAL1, MTFR1, ASB10, PGAP2, RPL19, UNC5A, CCNYL1, ICMT, OSCP1, KRT6C, SFRP1, FBXL17, CRYAA, CYP8B1, ADGRA2, TTI2, KSR1, ABCG5, CHST1, TMEM51, ZNF607, NKX6-3, TUBB8, RORC, C10orf105, CASZ1, SYT11, NICN1, MGRN1, SHANK2, ANK1, LPCAT1, EMSY, CDK6, AMDHD2, WFS1, EFTUD2, STK24, ANKRD11, APLP2, CDHR5, FDX1, CARD14, PCNX2, RASGRF1, MINK1, SNX29, CD200R1, SRP72, ABHD8, ESRRB, ALPG, AUTS2, SARDH, SHANK1, TEX29, CORO1B, RARB, DPP6, IGF2BP1, MICB, LTBP4, PRPF6, MBL2, TMEM132A, TRIM71, RAP1GAP, TMEM63C, FAH, MCTP2, USH1C, MDH1B, OTOF, PACRG, ZFPM1, SORCS2, ZNF396, ECI1, YARS2, ARVCF, TUBB1, ACAN, TMEM232, IGFALS, DDAH2, KDM4B, TSPAN9, AQP12B, TACSTD2, LDB3, CCDC57, NUP98, CD247, ADAMTS2, RBMXL1, KIF4B, HMGA1, ZNF605, C2orf78, CROCC, CSF3R, SCN9A, DLL3, CABP2, LIMS2, RAPSN, MAML3, REXO1, FREY1, DPPA5, HCRTR2, PRDM4, ABLIM2, GALNT9, CALHM1, ZFTRAF1, MADD, JDP2, POLDIP3, NELL1, PLPP2, VAT1L, SKIC2, C15orf40, DCHS2, PTGDR2, AP2B1, CLCN7, RUNX2, ZNF76, IL12B, CELSR3, ALG11, VPS16, MTCL3, TMEM270, UNC13A, RNF44, F7, FOXN3, TTC7B, PAQR9, CFAP100, ZNF207, ADPRHL1, PER3, RRM2, MRPL32, PTPN23, ADAMTSL2, LRPAP1, FA2H, NAIF1, COL11A2, ASB16, PPAN-P2RY11, CPNE7, UBL4B, CLDND1, TAF4, WNT2B, KDM8, CACNA2D3, GJB6, RAD21, PACS2, MORN1, TACC3, RAB11FIP1, PDZD2, ADAP1, IPO5, GPX1, TERT, TRAPPC12, KIFC1, RNASEH2C, HHIPL1, DNASE1L3, IL36R, RAB20, PRSS16, MCF2L, ARRB1, CSNK1D, VIT, FOXI1, COX19, RAB11FIP4, EEF1D, ARAP1, JADE1, PNPLA6, DNPH1, ZBTB20, SYNGR2, MYRF, MSH3, RTP2, PPP6R2, RBM8A, LOXL1, ESPNL, BAHCC1, TMEM151B, FOXK1, RAB23, LCE1B, EIF3J, DACH1, SLC12A7, DLK1, FKBP1B, ZSWIM5, MTMR12, PTPRS, SDHD, PTGIR, PDE2A, TLE1, CTTNBP2NL, SLC17A9, TFIP11, HNRNPD, APOA5, TMEM119, ABCC8, IGFBP6, PLAGL1, THAP12, MGAT3, RUSC1, CACNA1C, SOCS6, RPL38, CDH23, COMT, EIF4A1, TBPL1, TEAD1, SERGEF, OXT, VRTN, HAX1, VASH1, MATN4, PCBP3, COL5A1, PPHLN1, SRC, RGL4, RFTN1, DDX55, KCNMA1, PADI3, GPN1

Column: vdaa002_suppl_supplementary_file_1.xlsx-IDHmut_codel_non-GBM-Unnamed_14
Caption: 16 083 HyperMale DMPs and 426 HyperFemale DMPs were found in the IDHmut-non-codel subtype (**Supplementary File 1**)  Click here for additional data file
Genes (274): SALL1, QPRT, CANT1, TNIP2, RAB12, HSPA1L, HAX1, CRISP2, CYP1A1, SDCBP, TFDP1, SALL2, COX7C, SIM1, VDAC1, HSPA1A, PSMA1, AJAP1, TCERG1L, ZNF777, RUSC1, MGST2, ZNF547, TERT, C1orf105, WDR1, LRP8, MTFR1, ELL, TNK1, FERMT2, SDC1, TMEM98, SERBP1, LRRC2, GAD1, PREX2, VKORC1, ALK, GABPA, DUSP6, SLC44A4, NICN1, CROCC, NSUN6, KDELR2, FTL, RFTN1, FOXN3, ANKRD30BL, SHLD2, KIF4B, ARID1B, HTR1E, VPS54, CYP26B1, SLC6A20, OPCML, SPOCK2, GEMIN7, IGF1R, ETF1, NPDC1, MATN2, RAD21, ZNF660, TUBB, KAT7, TMEM131, ETS2, ZFTRAF1, SLC6A18, VAT1L, TTC3, CSPG4, MED1, ARRB2, PPP1R12B, UBE2E3, DNAJC3, MCRIP2, OCLN, ASIC2, CYP4F8, ADCY4, CBX1, NAB1, DACH1, ZNF839, NARS1, ATP6V0E1, KREMEN2, GRB2, NOX4, XRCC6, TNXB, ADGRA1, SDR42E1, RARB, CACNG8, HNRNPD, CA13, TLE1, HMGA1, HLA-G, THAP12, ELAPOR1, JADE1, AFAP1, TMEM151B, ZNF396, RUNX2, CDIP1, ARHGEF11, EEF1E1, OGFOD2, GPX1, PSMD1, RBP4, MOB1B, SEPHS1, NPHP4, GLP1R, GFRA2, ZIK1, EIF4A1, AP2B1, DZIP1L, PAX1, ATAD5, TUBB8, SMAD2, YARS2, CSNK1D, DDX55, TIMM8B, DBX2, CASZ1, PRKCSH, CCND2, CLCN6, POU3F2, SHANK2, NSA2, EIF3J, BACH1, NOL11, MCTP1, UGDH, RCC2, MRPL32, HAPLN4, HACE1, PAFAH1B2, DLGAP2, ZSWIM5, SOX17, UQCRB, LRIF1, NR2F2, TMEM222, TMEM243, IL36R, MTMR12, AMN1, METTL1, ZBTB25, ZNF607, GRTP1, UBAP2, BCL6, GNG7, PSRC1, CCNYL1, STIP1, SLC2A11, COL25A1, POLDIP3, ZNF532, IRX6, OSR1, FAM53B, SUSD6, PMEPA1, CCDC121, DPPA5, FIGN, TLE5, CDK6, FAM43B, ZBTB20, CCBE1, PRKAB2, CCDC14, MTCL3, CARTPT, WNT2, MYOM2, ST7L, RBMXL1, LHX8, ATM, CCT7, MGMT, ADRA1B, TSPEAR, GDF3, GPN1, RWDD2A, FNDC7, BRK1, FGGY, POU3F3, TMCC2, EZH1, GXYLT2, ALB, TOMM20, CARNS1, CALCR, NR3C1, PRIM2, CDAN1, GALNT17, PTPRD, ARFGEF1, EBF3, TMEM51, PEBP1, CPLANE1, CHTF8, TBCA, ABHD18, ANKRD11, RPL19, STK24, ATF4, C2orf68, RIOK3, CLDND1, KLRG2, DSP, PRDM4, ZNF709, USP12, KRABD3, ZC3H14, PPHLN1, RBFOX1, KCNA1, GREB1L, ACAD9, DLK1, CRAMP1, EIF4EBP1, ATP5MC2, HELZ, RAB20, ADGRG7, PAX5, ALG11, STAU2, PRRC2C, PDZD8, CTTNBP2NL, RBM39, PPT2, RNASEH2C, VENTX, ZNF697, HTR7, SPRY2, ADRB3, SHANK3

Column: vdaa002_suppl_supplementary_data.docx-1-Genes_mapped_to_common_HyperMale_DMPs
Caption: types entered into TCGA for each of the 3 non-GBM subtypes are shown in **Supplementary Table 1**  Click here for additional data file
Genes (22): TFDP1, HNRNPD, RAD21, TIMM8B, FOXN3, THAP12, DDX55, TMEM131, CHTF8, ZNF607, COL25A1, ANKRD11, RUSC1, ALG11, RARB, ZBTB20, ETF1, NAB1, HMGA1, CCT7, STK24, ATAD5

Column: vdaa002_suppl_supplementary_data.docx-1-Genes_mapped_to_common_HyperFemale_DMPs
Caption: types entered into TCGA for each of the 3 non-GBM subtypes are shown in **Supplementary Table 1**  Click here for additional data file
Genes (17): KIF4B, CCNYL1, SHLD2, POLDIP3, PRDM4, CSNK1D, GPX1, TLE1, RFTN1, YARS2, PPHLN1, GPN1, CDK6, DACH1, TFDP1, ARID1B, POU3F2

Column: vdaa002_suppl_supplementary_file_2.xlsx-DMR_by_subtype-Unnamed_8
Caption: 37 to over 1500 bases were found throughout the genome among the 4 subtypes (**Supplementary File 2**)  Click here for additional data file
Genes (51): NEURL3, PLD6, TRIM36, ZNF311, KLHL14, BLCAP, TAPBP, RUNX1T1, RNF39, MMP28, FAM163A, FAM169A, LMF1, CCNDBP1, MCM2, MOV10L1, GALR1, GATA5, SFRP2, ZSCAN12, SPRY1, DUSP5, SEC31B, ESPNL, LYSMD4, MTMR7, ZNF135, SLC6A20, ITPRIPL1, FBXO47, ZSCAN1, ZNF532, GCFC2, H3C7, PEBP1, ZFP36L1, MYADM, KCNK10, ZDHHC20, UNC45A, MCF2L, ATP5MC3, RAPGEF4, ARHGAP22, FKBP11, PRDM9, CCDC185, OTX1, BLVRA, SPTBN1, CYSTM1
